Source: Rummagene, which extracts columns of genes from supplementary tables. Genes are given as human symbols even where the study used another organism, and not in the table's order.

Genes (10): ASNS, DPY30, EPS8, GFPT1, HMOX1, NDUFS1, NDUFS2, NDUFV2, SDCBP, SQSTM1
Column: JO2022-6065516.nxml--Gene_name
Caption: treatment (Figures 5(c) and 5(d)). The top 10 differentially expressed proteins are shown in **Table 1**  The top 10 differentially expressed proteins in HBE-treated MGC803 cells as identified by LFQNDUFS2NDUFS1SDCBPNDUFV2DPY30ASNSSQSTM1HMOX1EPS8GFPT1

Paper: PMC9217535
